Paper: PMC3319602
Gene lists read by software from the paper's tables and supplementary files (Rummagene). Names were converted to human gene symbols, whatever the organism studied; row order is not kept.

Column: pone.0034850.s006.doc-0-Gene_name
Caption: or decreased (71) expression after TOX2 knockdown are listed in supporting Table S4 and **S5**  Genes with ≥2-fold decrease as a result of TOX2 knockdown. (DOC)  Click here for additional data file
Genes (58): STOM, DAZAP2, TRNT1, VASP, ACTR6, PTPN12, SLC3A1, ARL2BP, THBS1, SUMO3, SLC26A2, MDGA1, MRPS28, COX16, RAB8B, DRAM2, CCDC80, CCL2, CHORDC1, MNS1, RRM2, DYNLT2B, H2AX, NHP2, TMEM121, MAD2L1, POC1B, KPNA3, KRT4, RCAN1, SPDEF, EI24, UBXN2A, CCZ1B, POLR1F, MED19, CLTRN, IFFO2, GCLM, HIBCH, C6orf62, SRPK1, C5, PAK2, URM1, ABCB6, PCLAF, KIAA1191, PREPL, CHML, TEX30, PACSIN2, PHB2, NCEH1, PACC1, WDR76, STARD7, TOX2

Column: pone.0034850.s005.doc-0-Gene_name
Caption: ≥2-fold increased (73) or decreased (71) expression after TOX2 knockdown are listed in supporting **Table S4**  Genes with ≥2-fold increase as a result of TOX2 knockdown. (DOC)  Click here for additional data file
Genes (61): PKIB, ATP9A, SPANXD, INSIG1, CYP1B1, IFI6, CPA4, NABP1, TFPI, DHRS9, MT1F, TIPARP, TP53INP1, IFI30, ADAM19, IL6R, STK40, STARD4, ENO2, UAP1L1, BEX2, ADM, CYB5R2, ACP5, SLC2A14, CTSB, LIMA1, ARID3B, FAM222B, IFNGR1, DNAJB9, HS1BP3, SLC16A6, NEU1, TNC, EGR1, NPC2, SRPX, F2RL1, MMD, MICB, ITGA5, TGFBR2, BRI3, AGT, ANXA10, GDF15, SLC51B, CTSD, DICER1, HSD17B14, WIPI1, S100P, LGALS3, CDKN1A, VAT1, SPANXA1, DHCR7, DDAH1, STEAP1, GRN

Column: pone.0034850.s007.doc-0-Gene_name
Caption: ≥2-fold increased (7) or decreased (27) expression after siRNA-mediated TOX3 silencing are shown in **Table S6**  Genes with ≥2-fold change as a result of TOX3 knockdown. (DOC)  Click here for additional data file
Genes (28): DISP2, DDC, SUSD2, ACTL8, ENO3, EPHX4, EFEMP1, BECN1, VPS25, LEPROTL1, S100A6, TMEM14A, RAB26, CRIP2, KCNN4, MX1, VAV1, OSTC, HIRA, OASL, CACNG6, IFITM1, AKR1B1, FA2H, NGEF, LRRC75B, CKB, C1QTNF6
